Paper: PMC4238046
Gene lists read by software from the paper's tables and supplementary files (Rummagene). Names were converted to human gene symbols, whatever the organism studied; row order is not kept.

Column: ncomms6413-s1.pdf-9-Symbol
Caption: Supplementary InformationSupplementary Figures 1-10, Supplementary Tables 1-7
Genes (36): ABHD11, ABHD12, ABL1, ACOT8, ADAM15, ADD1, ADORA2A, AKIP1, ALG5, ALKBH5, ALKBH7, AMFR, ANKMY1, ANKRD16, ANXA11, AP3S2, APH1A, ASB13, ASB7, ASCC2, ATF5, ATG9A, ATP5MC3, ATP6V1G1, BAK1, BCL2L11, BCL2L12, BLOC1S1, BOLA2, CSRNP1, GET3, GGACT, GRK2, HIKESHI, MPC2, SELENOH

Column: ncomms6413-s1.pdf-10-C12orf66
Caption: Supplementary InformationSupplementary Figures 1-10, Supplementary Tables 1-7
Genes (30): ANXA2R, C19orf47, C1orf159, C1orf53, C6orf89, CARD19, CCDC106, CD163L1, CPLANE2, CYSTM1, GATD3, INKA1, KHDC1, LTAP1, METTL23, METTL26, MFSD12, MPLKIP, NAXD, OGFOD3, REX1BD, RPP25L, SLX9, SMIM11, SPACA9, TMEM250, TMEM268, TOX2, YBEY, YJU2B

Column: ncomms6413-s1.pdf-11-CD99L2
Caption: Supplementary InformationSupplementary Figures 1-10, Supplementary Tables 1-7
Genes (33): CENPM, CENPV, CHCHD6, CHIC2, CHMP2A, CINP, CLCN7, CMTM7, COQ9, CRADD, CRTC3, CSNK1D, CSNK1G2, CUTA, DAP, DCTD, DCTN5, DDA1, DENND1A, DEXI, DGCR6, DHDH, DNASE1L1, DNPEP, DPH3, DPM3, DRAP1, DTD1, DTX2, DVL3, EOLA1, EOLA2, ZFTRAF1

Column: ncomms6413-s1.pdf-12-EBP
Caption: Supplementary InformationSupplementary Figures 1-10, Supplementary Tables 1-7
Genes (37): CCNQ, DENND6B, ECE2, ECSIT, EEF1B2, EEF2KMT, EFNA4, EI24, EMD, EML3, ENDOG, ENSA, ENTPD6, ENTREP3, ERGIC1, ESRRA, EVI5L, EXTL3, F8A2, FAHD2B, FAM32A, FAM86B1, FANCA, FAT1, FBH1, FBXW9, FGGY, FHIP1B, FLCN, GBA2, GCHFR, IFI27L1, MTFR1L, MVB12A, MZT2A, RETREG2, ZC2HC1C

Column: ncomms6413-s1.pdf-14-LOC72914
Caption: Supplementary InformationSupplementary Figures 1-10, Supplementary Tables 1-7
Genes (28): LONP1, LPCAT1, LRCH4, LRRC20, LY6E, LYPLA2, LYSMD4, MAD2L2, MAF1, MAP4K2, MAP6D1, MAPK3, MCOLN1, MED11, MED16, MESP1, MFN2, MGAT4B, MIF4GD, MKNK2, MOB3C, MON1B, MRPL20, MRPL43, MRPS12, MRPS15, MSI2, MTFP1

Column: ncomms6413-s1.pdf-15-MYST1
Caption: Supplementary InformationSupplementary Figures 1-10, Supplementary Tables 1-7
Genes (38): JADE1, NACC1, NARF, NAT14, NCKIPSD, NDE1, NDST2, NICN1, NKIRAS2, NLRX1, NME1, NME2, NUDT18, OPA3, ORC6, ORMDL3, OSCP1, PAGE1, PAGE2B, PAOX, PARD6A, PARVB, PDE6D, PDF, PDXK, PEA15, PEX16, PEX7, PFKFB4, PGAM4, PGAP3, PIM3, PIN1, PLAGL1, PLAUR, PLD3, SNU13, STN1

Column: ncomms6413-s1.pdf-15-PLSCR3
Caption: Supplementary InformationSupplementary Figures 1-10, Supplementary Tables 1-7
Genes (37): MAP7D1, PMM1, POLR2C, POLR2J, POMGNT1, PPCS, PPP1R12B, PRRG2, PSD4, PSENEN, PSMA7, PSMB8, PSMD13, PTRH1, PYCR1, RAB1B, RAB33A, RAB40C, RAB5C, RBM38, RDH5, RER1, REXO1, RFC2, RHOC, RNF126, RNF167, RNF187, RNF41, RNF5, RPL41, RPS6KB2, S100A3, SBSPON, SCAMP3, SFXN4, TMPRSS15

Column: ncomms6413-s1.pdf-16-SFXN4
Caption: Supplementary InformationSupplementary Figures 1-10, Supplementary Tables 1-7
Genes (38): ADCY4, SH3GLB2, SIDT2, SIGMAR1, SIPA1, SLC10A3, SLC20A2, SLC25A14, SLC25A26, SLC25A3, SLC25A42, SLC39A1, SLC39A4, SLC48A1, SLC7A14, SMPD1, SNAPC2, SNAPC5, SNRPN, SORT1, SPNS1, SPRYD3, SPSB3, SPTLC1, SRI, SRP14, SSR2, ST3GAL3, ST8SIA1, STX11, STX8, SYTL3, TAPBP, TEAD4, THOC3, TIMM23, TMC6, WHR1

Column: ncomms6413-s1.pdf-16-TMED9
Caption: Supplementary InformationSupplementary Figures 1-10, Supplementary Tables 1-7
Genes (39): ATP5MK, DCAF11, EMC6, IGFLR1, PEDS1, PIP4P1, PYM1, RCC1L, TMEM128, TMEM141, TMEM186, TMEM41A, TMEM62, TMEM9, TMPRSS3, TMUB1, TNFRSF14, TNIP1, TOM1L2, TP53I13, TPI1, TPRG1L, TRPT1, TSPAN3, TSPAN31, TSTD1, TYK2, TYW2, UBE2D2, UBE2M, UNC119, UPK3BL1, UPP1, UROS, VEGFB, WBP1, WDR54, YIF1B, YIPF2

Column: ncomms6413-s1.pdf-17-YIPF3
Caption: Supplementary InformationSupplementary Figures 1-10, Supplementary Tables 1-7
Genes (7): RNF115, ZBTB45, ZDHHC8, ZDHHC9, ZFYVE21, ZMYM6, ZNF410

Column: ncomms6413-s1.pdf-17-ZNF672; ncomms6413-s1.pdf-18-ZNF672
Caption: Supplementary InformationSupplementary Figures 1-10, Supplementary Tables 1-7
Genes (6): ZNF777, ZNF787, ZNF789, ZNF837, ZNHIT3, ZSCAN5A

Column: ncomms6413-s1.pdf-18-YIPF3
Caption: Supplementary InformationSupplementary Figures 1-10, Supplementary Tables 1-7
Genes (6): RNF115, ZBTB45, ZDHHC8, ZDHHC9, ZFYVE21, ZMYM6

Column: ncomms6413-s1.pdf-19-Unnamed_0
Caption: Supplementary InformationSupplementary Figures 1-10, Supplementary Tables 1-7
Genes (27): ACOT7, ADCK1, ADPGK, ADRM1, AEN, ALG14, ALKBH2, ARL6IP4, ASF1B, ASRGL1, ATP5PF, BANF1, BCS1L, BIRC5, BRI3BP, BSDC1, BUB3, C1orf52, EMC7, FAAP24, HROB, RMI2, SLC35D4, SLX9, TIMM29, TRIR, USB1

Column: ncomms6413-s1.pdf-19-C7orf40
Caption: Supplementary InformationSupplementary Figures 1-10, Supplementary Tables 1-7
Genes (29): CALM2, CAMK1G, CASP2, CASP9, CBR1, CCDC51, CCDC97, CCL3L3, CCNE1, CDC20, CDC25A, CDC25B, CDC37, CDK2, CDK5R1, CDS2, CDT1, CEBPA, CENPN, CFL1, CHAF1A, CHPF2, CIAPIN1, CIDEB, CKLF, CLDN14, CLN3, NOCT, SAPCD2

Column: ncomms6413-s1.pdf-20-CNIH
Caption: Supplementary InformationSupplementary Figures 1-10, Supplementary Tables 1-7
Genes (40): CNIH1, COMMD3, COX6C, CSF2RA, CTSB, CXXC1, DDOST, DDRGK1, DDX49, DDX51, DENND4B, DHRS2, DOLPP1, DOT1L, DPP9, DUS3L, DUSP2, EBNA1BP2, EEF1B2, EIF3I, ERAL1, ERCC1, EXOSC2, FABP5, FARS2, FAU, FBL, FBXO31, FEN1, FHOD1, FKBPL, FLAD1, FTSJ1, GAGE12C, GAGE12E, GAGE12H, GAGE2B, GAGE6, GINS3, PRR32

Column: ncomms6413-s1.pdf-21-GMIP
Caption: Supplementary InformationSupplementary Figures 1-10, Supplementary Tables 1-7
Genes (26): GORASP1, GTF3C5, H2AC12, H3-3A, H4C3, HAUS8, HNRNPAB, HSH2D, HSPE1, HTRA2, HYAL2, ID1, ID3, IGLL1, IKBKE, IL6, IQCC, IRAK1, ITGAE, ITM2C, KSR1, KTI12, LDLRAP1, LMAN2, PCLAF, PLAAT2

Column: ncomms6413-s1.pdf-23-NFKBIA
Caption: Supplementary InformationSupplementary Figures 1-10, Supplementary Tables 1-7
Genes (41): NOL6, NPM3, NR2F2, NTHL1, NUBP1, NUBP2, NUDC, NUDCD3, ODC1, PARL, PARP12, PATE3, PCNA, PEX11B, PFDN5, PFN1, PIGU, PKMYT1, PLD6, POLA2, POLR1C, POU2AF1, PPAN-P2RY11, PPP1R8, PPT2, PRCC, PRDX1, PRDX5, PRPF19, PRPF38A, PRR13, PRR3, PRR5, PSMA5, PSMB1, PSMB4, PSMB5, PSMB7, PSMB8, PSMD3, TONSL

Column: ncomms6413-s1.pdf-24-PSME1
Caption: Supplementary InformationSupplementary Figures 1-10, Supplementary Tables 1-7
Genes (35): PPP6R1, PSME3, PTTG1, PUS1, PUSL1, PXMP2, RAD51D, RAD54L, RAD9A, RAN, RASSF1, RBM42, RDH13, RECQL4, RNASEH2C, RNPS1, RPA2, RPL10A, RPP40, RPS15A, RPS27L, RPS6KA4, RPS7, RRP1, RSAD1, SAMD1, SCLY, SEC61G, SFXN2, SH2D3A, SH3RF2, SIGMAR1, SLC25A4, SRSF1, SRSF9

Column: ncomms6413-s1.pdf-25-SLC29A1
Caption: Supplementary InformationSupplementary Figures 1-10, Supplementary Tables 1-7
Genes (40): ALYREF, NELFCD, SLC29A1, SLC38A10, SLC38A5, SLC39A3, SNRPB, SNRPD2, SNRPF, SOD2, SPC25, SPCS1, SSBP1, ST3GAL1, STMN1, SUV39H1, SYK, TBCA, THOC5, TM9SF1, TMSB4X, TMX2, TNFRSF8, TOMM7, TPM3, TPST2, TRAF2, TRIM27, TRIM65, TRIP13, TRIP6, TRMT61A, TSFM, TTC38, TTC5, TUBA3C, TUBA3D, TUBG1, TXN, TYMS

Column: ncomms6413-s1.pdf-26-U2AF2
Caption: Supplementary InformationSupplementary Figures 1-10, Supplementary Tables 1-7
Genes (15): HAUS7, MAVS, UBA52, UBXN1, UFD1, UNG, VCX, VCX3A, VCX3B, VPS29, WDR77, WWOX, ZCCHC3, ZNF74, ZNF76

Column: ncomms6413-s1.pdf-27-Ensembl_ID; ncomms6413-s1.pdf-27-Gene_Name
Caption: Supplementary InformationSupplementary Figures 1-10, Supplementary Tables 1-7
Genes (37): AMFR, ATG12, B3GALNT2, CETN2, CIAPIN1, COMMD8, COQ9, DTD1, FAM89B, HIC1, ID2, IFT52, ISOC2, KDELR2, LCMT1, MCOLN1, MKNK2, MLF2, MRPL16, MRPS12, NDST2, NKAIN2, PDE6D, PEDS1, PLD3, POU2AF1, PPP2R3C, PRCP, PSMA7, RARB, RCC1, SLC38A1, TMED9, TOP3A, TP53RK, TSPAN31, ZNF548

Column: ncomms6413-s1.pdf-28-ENSG00000137944; ncomms6413-s1.pdf-28-CCBL2
Caption: Supplementary InformationSupplementary Figures 1-10, Supplementary Tables 1-7
Genes (39): ANKMY1, ANKRD16, BTK, CCDC106, CDK2, CLCN7, CNOT7, CRADD, CSNK1G2, DCLRE1B, DGCR6, DNAJB12, FAM53A, GCHFR, GDPD5, GNG5, GSPT1, IFI27L2, IFITM1, INCENP, IQSEC3, KIFBP, MARF1, MINPP1, MRPL20, MTMR1, NOP16, NOS2, PLCG2, POLA1, PRRC1, PSMC3, RPL39L, SIDT2, TOM1L2, VPS37B, ZNF410, ZNF655, ZNF749

Column: ncomms6413-s1.pdf-29-ENSG00000139168; ncomms6413-s1.pdf-29-ZCRB1
Caption: Supplementary InformationSupplementary Figures 1-10, Supplementary Tables 1-7
Genes (12): FOXO4, GTSE1, HCFC1R1, MRPS2, PLIN2, PMM1, SKIC3, SLC39A1, TESC, THOC6, TYK2, ZBTB45

Column: ncomms6413-s1.pdf-30-Ensembl_ID
Caption: Supplementary InformationSupplementary Figures 1-10, Supplementary Tables 1-7
Genes (34): AGPS, AXIN2, BUD23, CEP78, COX17, CPSF1, CPT2, DMC1, DNAJC14, DUSP28, ECT2, ETFA, IQCC, KHSRP, LIG3, MCM8, MTERF2, NUP155, PCM1, PFDN5, PGPEP1, PGRMC1, POLA2, PRPF19, RANBP1, SPATS2L, SUMO2, TFDP1, WWOX, YWHAE, ZNF564, ZNF653, ZNF770, ZNHIT6

Column: ncomms6413-s1.pdf-30-Gene_Name
Caption: Supplementary InformationSupplementary Figures 1-10, Supplementary Tables 1-7
Genes (35): AGPS, AXIN2, BUD23, CEP78, COX17, CPSF1, CPT2, DMC1, DNAJC14, DUSP28, ECT2, ETFA, IQCC, KHSRP, LIG3, MCM8, MTERF2, NUP155, PCM1, PFDN5, PGPEP1, PGRMC1, POLA2, PRPF19, RANBP1, SCO2, SPATS2L, SUMO2, TFDP1, WWOX, YWHAE, ZNF564, ZNF653, ZNF770, ZNHIT6

Column: ncomms6413-s1.pdf-31-ENSG00000076248; ncomms6413-s1.pdf-31-UNG
Caption: Supplementary InformationSupplementary Figures 1-10, Supplementary Tables 1-7
Genes (38): ANKZF1, ARF4, AVPI1, CCDC74B, CCT2, CDIPT, DMTF1, ESD, FGD6, HNRNPAB, HTRA2, IMMT, KLHDC3, MAN2A1, MRPS7, MTX1, MYNN, PANK3, PDCL3, PKMYT1, POLL, PPP1R8, PSMD8, RBM5, RPA2, SIPA1, SLC39A3, SMARCA4, SNRPF, STMN1, SUPV3L1, TIMM17B, TNFRSF10D, TOMM7, TRIM24, TRMT61A, TXN, UQCRFS1

Column: ncomms6413-s1.pdf-32-ENSG00000077420; ncomms6413-s1.pdf-32-APBB1IP
Caption: Supplementary InformationSupplementary Figures 1-10, Supplementary Tables 1-7
Genes (39): AKR7A3, ALG14, ANKRD35, BRI3, CD83, CENPM, CNBP, ERCC1, FAM110A, FOXN3, GAGE12C, GAGE12E, GAGE2A, GALT, HACL2, HES1, IPO11, M6PR, PFKFB4, PTTG1, PUS1, RARB, REV3L, S1PR4, SELENOW, SEPSECS, SERTAD3, SKIC3, SLCO4C1, SNRPD2, STIM2, SUV39H1, SYK, TBC1D22A, TYMS, UBE2T, UCK2, USP33, YIPF6

Column: ncomms6413-s1.pdf-33-ENSG00000145220; ncomms6413-s1.pdf-33-LYAR
Caption: Supplementary InformationSupplementary Figures 1-10, Supplementary Tables 1-7
Genes (38): ATG9A, AURKAIP1, BOLA2, CDC25A, CDCA8, CLK4, CNOT4, DDX49, EEF1A1, EI24, ELOC, FBXL12, GAGE1, GAGE12D, GAGE12H, HNRNPAB, IDI1, INTS2, IRAK4, MEF2A, MET, MLST8, NAT10, PHF20, PKMYT1, POLA2, POLR3D, RNF19A, SEC61G, SH2B2, SLC39A3, SMCHD1, TIMM23B, TM9SF1, TMF1, VAPA, VRK2, ZNF613

Column: ncomms6413-s1.pdf-34-ENSG00000205542; ncomms6413-s1.pdf-34-TMSB4X
Caption: Supplementary InformationSupplementary Figures 1-10, Supplementary Tables 1-7
Genes (30): BAK1, DCAF16, DHRS12, DNAJC27, GAGE12F, GAGE12G, GAGE12J, GCLC, GIN1, GXYLT1, HOOK3, LRRC20, LRRC45, MTA3, PEX10, PHF1, PIGQ, PRDX6, SESTD1, SMAD2, SNRPC, SOCS3, SRF, TFB2M, TMOD3, TOP2A, TSPYL1, WDR44, ZNF138, ZNF277

Column: ncomms6413-s1.pdf-41-Target_Gene
Caption: Supplementary InformationSupplementary Figures 1-10, Supplementary Tables 1-7
Genes (8): DGCR6, DTD1, FAU, FLCN, GAPDH, LSM4, MKNK1, MKNK2
